Paper: PMC12652476
Gene lists read by software from the paper's tables and supplementary files (Rummagene). Names were converted to human gene symbols, whatever the organism studied; row order is not kept.

Column: genes-16-01309.nxml-Table_1-Gene
Genes (24): IL6, AMPD1, UCP2, MTHFR, ADRB3, MMS22L, IGF1, PPARG, PPARA, PPARGC1A, HFE, AGT, ACE, UCP3, FTO, COL5A1, AGTR2, VEGFA, LRPPRC, AR, CDKN1A, COL1A1, ACTN3, PHACTR1
